Paper: PMC10911704 (part 2 of 2)
Source: Rummagene, which extracts columns of genes from supplementary tables. Genes are given as human symbols even where the study used another organism, and not in the table's order.

Column: mct-23-0351_supplementary_table_s1_suppst1.xlsx-CAMA1_E2_24h-locusName
Genes (940): PLGRKT HELLS TOPBP1 NME1-NME2 CCDC183 ATAD3A CDCA8 ZNF491 TNFRSF13C TCF7L1 H2AC16 H3C14 PDE8A UCK2 ZNF496 LIN54 XPO1 SH3BP1 LSM4 MND1 MID1 RACGAP1 TSPAN15 NCAPD2 SLC25A10 NUCLEOLIN LMNB2 ORC1 SPTBN1 HUNK BLM MMD SCMH1 KIF20B DGCR8 ASS1 POC1A TMEM38B ACOX3 TICRR CHAF1B SASH1 RPL39L CCNB2 CGNL1 TBC1D31 SPC24 SLC29A2 IL17RC PLOD2 MT-CYB KIF18A CHEK1 ZWILCH AP2B1 DCLRE1B ELAPOR1 HAUS7 RND1 CUEDC1 HAUS6 DUSP10 KIAA0586 ZBTB20 DDX11 PRELID2 CRELD1 DARS2 TSPEAR ANAPC1 CAPN15 TMEM63C PIF1 SHANK3 FIRRM TACR3 CKAP5 ID2 SLC50A1 ZMIZ1 CARD10 CDC25C IGFBP5 NUP188 SLC7A11 VKORC1L1 POLD1 FOSL2 TOMM40 ERBB3 NUP107 EIF2S3 KIF2C HMMR RAB36 AARS1 SOCS2 TYMS H1-4 KIF22 ADCY3 PCK2 NEK2 KNL1 PRIM1 VOPP1 MT-ND2 CRY2 SLC7A8 UBXN11 DDX21 CPNE2 RHNO1 CKAP2 TK1 MCM5 DMC1 ERFE ESCO2 GNAZ ARHGEF2 MYC TCOF1 WT1 NR1D1 LIG1 ANP32B CEP295 ABCC5 SPDEF EPHA6 CDT1 ANO7 CMC2 C1orf226 CENPE TPX2 HERPUD1 PRODH PNRC1 CLN6 PLIN5 C18orf54 FIBCD1 CBLN2 MYO15B STIL MUC19 SNX25 ARHGEF38 FGFR4 FDPS POLH GSTM3 CDC27 ALYREF IGFBP4 RHEB RUMY2 AOX1 FOXM1 CA8 AURKB RAPGEF5 HLF DNMT1 SOX9 RUVBL2 LRRC75A AMFR PNPT1 EZH2 GGH RFWD3 DTL ALDOC ODF2 AKNA PCBD2 NECTIN4 MT-CO2 DBI PHF19 TLCD3B GREB1L ITPR1 SLC1A4 REEP5 BCL3 PGBD5 KIF23 ATP1A3 SGMS1 INHBB HR TEX14 EXO1 DBF4B FANCD2 PYCR1 ST6GAL1 LAMA3 CXCL12 CDKN1A RRM1 SYTL5 SLC16A2 ATP13A5 ORC6 CCNF ITGB4 EFEMP1 NR4A2 RMI2 MEF2D DTYMK CLU PRKAR1B BCAR3 TFDP1 KIF14 SAPCD2 IRF6 CDC7 CDCA7 HIP1 MKI67 RELT CARD14 PHGDH RRM2 ARHGEF28 TGFB3 CHEK2 PDP1 PTGER3 FANCI CEP57L1 LIN9 CRISPLD2 HAUS5 XRCC2 KRT7 FBXO5 GRK6 DEK UBE2S CCDC88A TIMELESS NUP85 CLDN4 GINS3 BRCA2 CREBRF NCAPD3 MT-ND4 NUCKS1 CDCA4 MYLK2 NHSL2 DCK PRIM2 CFAP96 EPHA2 NUDT1 GUSB CEP43 TNS4 UHRF1 CCDC9B ACBD7 MCM8 RUMY3 FAM111B SPAG5 CASTOR1 MBNL2 HROB TP73 PHF21B CMSS1 NEIL3 DACH1 SUSD3 WDPCP CDC25A ZNF454 RAPH1 GARIN1A TRIM59 CTPS1 CENPP ZNF367 TIPE1 SNRPD1 CCDC136 ADAMTS15 SLC4A11 H2AZ1 CEP112 NEDD4L GGT1 TYRO3 CEP152 CITED2 SLC7A5 STK39 EIF4EBP1 FRMD5 SF3B3 INTS7 SGO2 PRLR PTMA QSER1 E2F7 RANGAP1 MYBL2 TSC22D3 CHAF1A NCAPH G2E3 RGS3 CDC20 EXOSC2 RBL1 XDH DDB2 RFC3 CASZ1 C6orf141 TG TUBD1 IPO11 PRSS22 PAQR8 H3C13 TTF2 TBL1X SDC4 TP53INP1 DIAPH3 GAS2L3 RAB27B PTTG1 DSCAML1 EXOSC6 NUP155 MAGI3 BBC3 KCNK5 EXPH5 GFRA1 RPA1 KDM7A TRAF2 TRIB1 EVA1C ASXL1 PSIP1 SUV39H1 CCDC14 APOLD1 AIF1L DDX39A THBD MTCL2 PTPRF ZNF718 SLC6A9 CDCA2 CYP4B1 ANLN BIRC5 CEP192 ANKRD36B CAPN2 CD9 PRKCA KIF15 MAST4 NEMP2 ZC3H12A RIN2 PAQR4 PEAK1 FARSB ASF1B FBXO32 TMPO LYST CCM2L CENPF NUP205 BMF CDC42EP2 IMPA2 KITLG ATP8A1 KIF18B RECQL4 ZC3H7A EAF2 PTGES3 MPP2 ARRDC5 IARS1 TRAIP UBE2T WEE1 NHLRC1 BUB1 SLC19A1 CALCOCO1 ERBB2 KDM6B SRPK1 RAD18 SUV39H2 DBF4 TARP CDH10 GPSM2 DNAJB2 LASP1 NXPE2 C1orf116 MYBL1 CEP78 H1-2 ELOVL2 LRR1 VEGFA ZNF519 BOP1 FIGNL1 OIP5 GRIK3 ANKRD37 KCNMA1 POLA2 RNF157 LRRN1 MPHOSPH9 SMC4 TACC3 CENPQ BUB1B CDKN3 NCKAP5L LHX4 TUBA1B CIT ESPL1 LDLR CLDN3 H2BC11 PIMREG KIF20A IPO9 IQCN ANKRD36 SPINT2 GALNT10 MAST2 CENPM TMEM97 SMC1A ATAD5 NUP98 N4BP2L1 FAM81A C11orf91 SHROOM1 PRICKLE2 CTNND2 GEM OAS3 KPNA2 TONSL WDR90 COLEC12 CEP55 DSCC1 NFKBID BRME1 COQ2 RUMY4 CDKN2C WDR62 TTC12 ATXN1 ELFN2 CENPK RAD21 CCDC146 POLE2 NPAS1 SMG9 DSN1 THSD1 ADGRA3 ANKRD36C B4GALNT1 CPXM2 MMRN2 STX18 RAD51AP1 CNTRL DMBX1 ATAD2 GRB7 DST DEPDC1 NUP210 HMGN2 BLTP3A ZNF566 ZSCAN18 NDRG1 TOP2A LMNB1 MCM10 DDIAS REEP1 AFG2A KDM5B SYBU SAMHD1 TELO2 PLK4 CEP97 EME1 TMEM201 DPYSL5 HMGA1 ADIRF SH3BP2 KIF2A POLA1 MMS22L RIBC2 CIP2A NDUFAF6 NSD2 FBXL5 RANBP17 LRP8 DHTKD1 METTL4 GEN1 BEGAIN AUNIP PBXIP1 BCL2L12 TXNIP H3C2 ATOSA IL1R1 EFNA1 MTHFD1 CEP128 MAD2L2 CCNB1 NDST1 ASAP2 FGF13 ZNF703 WDR76 MCM6 ARID5B CSE1L LIMK2 PDZD2 CLSTN2 SCML2 OLFM1 TOM1L2 SNX5 CDYL2 ALDH4A1 PRR11 RASGEF1C SMC2 RUMY1 ZGRF1 H1-5 HDGF SHB RSRP1 RPA2 F3 CYP4Z1 RAD54L NEMP1 IGF1R SFMBT1 HPRT1 ZRANB3 DPF3 CDC45 GPR153 ADAMTS4 SASS6 MED13L AMOTL1 PARD6B RNASEH2A SIPA1L2 LRRCC1 PBX3 RIF1 RMI1 ASPM KCNQ5 SLC7A1 TRAP1 SAE1 EXTL1 IQGAP3 YBX2 MT-ATP6 LURAP1L PBX4 RAD54B C5AR2 PLIN1 TEAD4 GREB1 MXD3 FBN1 KIF4A C21orf58 MCM2 FBXL20 ZBTB8A MAFB ARHGAP33 SUZ12 COLGALT1 MAPK10 MGST3 ZWINT LYPD3 H3C4 PCGF6 PKN3 WDHD1 POLQ BRIP1 MTBP MT-CO1 EEF1AKMT2 CEP135 HAUS8 STAG1 DOK1 C5orf34 CENPW LGALS8 H2AC11 NCAPH2 CCDC150 NCS1 KIF11 CENPH ELF3 DDIT4 JUNB NDC1 ZIC5 ZNF329 MIS18BP1 ITGA9 NDC80 POLD3 KLF2 FBLN1 TTC21B ILF3 CHST15 GDPD2 BAZ1B MELK LYPD6 CCNP CBFB MXD4 SPATA13 AGXT2 PRMT3 CEP85 NOS1AP CCNA2 LIN52 TNPO2 GINS4 ANAPC7 KRT19 CORO2A CENPL BARD1 H3C15 HASPIN ATP7B ARL15 TOP3A SLCO4A1 KNSTRN FEN1 RAD51 SCLT1 SPDL1 INCENP ASPHD1 CCDC32 XRCC3 GSE1 TCP11L2 RERG LMBR1L FANCA HMGB2 FMNL3 NUSAP1 EPB41L4A GINS1 CHTF18 CENPN DLGAP5 IKBIP PUS7 IL17RE YARS1 RFC2 PRKDC NUP35 SACK1G CAP2 C19orf33 CCDC77 HAT1 CYFIP2 SUN2 RNFT2 PPT1 PPFIBP2 SYNE2 CCDC18 XPOT PBK GNG4 MAD2L1 PPM1E SUGP2 LARS1 RTKN2 APOBEC3B SEPHS1 PARPBP THOP1 BORA PIM1 CALML4 HJURP CDKAL1 RAD51C LIPH CSTF3 STRIP2 ARL4D S1PR3 MOB2 RFC5 TP53INP2 KCNH1 ITPR3 CCND1 ATP8B2 KPNB1 AMOTL2 PDSS1 CDK1 HADH E2F1 HERC3 PSRC1 RNGTT PLK1 PROSER3 THRSP ARHGEF37 MCM3 SLC25A18 KIFC3 SPTLC3 PNPLA7 WNT2B ADRA2A NAA15 BCAS1 TRIP13 CAPN13 FOXRED2 SACK1D DSTN POLE SGO1 TTK SMCHD1 ARHGEF39 ORAI3 LARGE1 BRCA1 MT-ND3 MLH1 UBE2C CDCA3 CDCA5 PANX2 ENC1 S100A6 PSCA ELAVL2 TEDC2 FANCC MYH15 FAM216A C4orf46 HSPG2 RAB3IP CFAP61 ECT2 DEPDC1B E2F8 KYNU GRM4 CBX5 CTDSPL2 FBXL7 TEDC1 CENPO AVIL GADD45G MAP3K20 ZNF613 BUB1B-PAK6 KAT2B THBS3 DNA2 BRI3BP RTTN NUP93 ZFP36L2 DOK7 CKAP2L ANP32E RIPPLY3 DBP CLSPN SLC2A10 PAICS CBS KLHL24 DPF1 KIF24 TGFBR3 SHCBP1 RBBP8 ZNF91 CNTLN SELENBP1 MUC5B H2AC4 C6orf132 STC2 KRT15 RCC1 EEIG2 E2F2 NTAQ1 CENPI SKA2 NUF2 RBM14-RBM4 EPOR CCNG2 RBM24 SKA3 HSPB8 GMPS PHTF2 PDZRN3 AURKA ROPN1L PCSK6 TCERG1 HIPK2 ZMYM1 MELTF ZNF350 KNTC1 BIK STMN1 ZNF704 HBP1 VRK1 LDLRAD4 SDK1 CDHR2 PLIN2 DNM3 CDC25B TIAM1 CENPA PRSS8 TROAP ACOT7 PIK3IP1 MASTL DCLRE1C ERCC6L NCAPG BLNK PKMYT1 E2F3 CENPU GTSE1 FANCB NCAPG2 FANCM SMPD4 WDR4 PCLAF MTHFD1L PGR PRC1 NEURL1B PLEKHA6 ADCY2

Column: mct-23-0351_supplementary_table_s1_suppst1.xlsx-24h_DE_combined-locusName
Genes (500): NUSAP1 ARHGEF16 BCL2 ERF ZNF618 KIF26A TMEM229B MACF1 MTCL2 PITPNM3 CENPP SDK1 CBFA2T3 KIF15 ASAP2 BUB1B-PAK6 PRRT4 HJURP PCLAF PITPNM2 MCM2 BRCA1 MAPK8IP2 RADIL BOP1 LARGE1 STRN4 MROH1 PACS1 ARRDC1 ZNF787 C1orf159 PLOD1 GATAD2A SAMD1 STK39 NOL4L RAPGEF5 SLC7A5 TNRC18 POLR2J2 AGRN BRIP1 WDR76 DVL1 LMNB2 RNFT2 ACOT7 CDKN1A PRR11 CDC45 LRP8 GNA11 NCAPG2 DBF4B SUGP2 PRIM2 RECQL4 KNL1 OBSCN TPRN H3C2 TCP11L2 H3C14 GAS6 SYNE2 ARHGAP39 POLR2J3 SREBF1 ELF3 BRME1 ARHGDIA LMNB1 MCM5 CARD10 FDPS FAM53A ZNF598 TCF3 PEMT SRRM2 TOP2A LAMA5 AHNAK2 SLCO5A1 GADD45G BOK SNRNP70 CENPM OPHN1 UNKL KNDC1 DTL OIP5 EPPK1 HELLS SLC40A1 SLC50A1 RARA MEX3D MAP2K2 ARID3A MACROD1 ZNF865 MGAT5B ATAD3B JAG2 ASPSCR1 PPP2R2C KHSRP CACNG4 MYB KNTC1 HMGA1 ADGRL1 CCDC18 SLC38A12 GFRA1 SHANK3 SKA3 TRIP13 ITPR3 HFM1 RAB11FIP3 CCM2 TEDC1 CLMB TCF25 SLC75A1 DOCK1 S1PR3 CELSR2 BLM DEF8 CARNS1 PKMYT1 TGFBR3 ADCY2 C5AR2 NECTIN1 ABHD17A LMF1 CEP152 DNM2 FBLN1 STMN3 PLXNB2 RAB40C LMX1B BAG3 TMEM259 SCAMP4 SBK1 GNAZ FOXK2 BICRA GRAMD4 MCM3 HROB E2F7 CELSR1 KANK2 SNX8 BRSK2 GINS4 CENPK RAD54L MFSD12 PACS2 MEIS3 MUC19 CEP170B DOT1L SYT12 CCDC9B FBXO32 NEK6 THSD4 H3C15 FBXL19 CLSTN1 TEAD4 STAP2 SCAF1 UHRF1 INF2 LDLR TMEM120B EGLN3 PTMS MCM10 CUEDC1 PTPRS CANT1 ABCA2 RABL6 TPX2 PRC1 OSBPL5 NEIL3 TRAF2 DNAJC5 TONSL ASF1B TNFRSF13C RASGEF1C KCNK5 CDC25C INCENP NCLN FOXM1 TACC3 POLE2 TRAPPC9 PCGF3 PC PBX3 BUB1B NLGN2 KIF18B BICDL2 EXD3 MKI67 KMT2B TBC1D10B TP73 ACAP3 KLF16 CENPF SYTL5 ZNF367 AREG MBD3 RTN4RL1 MND1 WDHD1 KIFC2 SYNGR1 NFIC TIPE1 ARHGAP33 TNK2 BTBD2 STK11 CERS4 NEURL1B KYAT1 KIF12 KIF4A SLC27A1 H1-5 FMNL3 STIL PIAS4 CEP55 IGFBP4 BMF CDT1 PLXNA1 RELT MAD1L1 STARD10 ADCY3 ULK1 POLA2 SACK1D GIGYF1 PFKL ANO8 MUC5B PIP5K1C HIP1 EXO1 EBF4 FASN RAD51 FBRSL1 DNA2 HDGFL2 SPC24 TIAM1 FAM111B MYBL2 RHPN1 CKAP2L CFAP96 MTSS2 LIG1 CASTOR2 P4HB IRF2BP2 ADGRB2 PKD1 SLC7A1 SLC2A10 POLD1 PIF1 CPSF1 CHTF18 CBS CNOT12 THOP1 COL27A1 SHCBP1 PPP1R12C WDR62 MLLT1 PBX4 ZNF512B ERCC6L TROAP SKI POLA1 PRKAR1B FANCA RAD51C SLC6A9 DIAPH3 PIEZO1 ANLN BCAT2 PLEC RAP1GAP2 GTF2IRD1 HPN DPYSL5 PREX1 LRRC75A CIT C21orf58 SNX24 KIF24 ATAD5 SMC4 CCND1 FGFRL1 PPM1E ZNF316 ANKRD37 GET4 CAMSAP3 NCAPG RFC2 DEGS2 SLC19A1 ZFPM1 HR TTYH3 CSNK1G2 GSE1 SCMH1 MECOM COLGALT1 ZGRF1 BIRC5 XPO1 RGS12 ESPL1 PRKCZ IGF1R RAI1 CTBP1 PAQR4 SLC12A9 FANCD2 ZP3 RRM2 SLCO4A1 CENPE PRR12 KCNC4 FLT4 CLN6 IDUA CHLSN VAV2 TICRR INPP5A BLTP3A CPLX1 ZBTB4 TFDP1 NRTN GNPTG DAZAP1 ATXN1 HNRNPD MTHFD1L XRCC3 SCX STC2 BID ALDH16A1 KIF2C CENPU BRCA2 CDCA5 CRTC1 NHERF1 PKN3 DOK7 ATAD2 MELK LIN9 E2F2 GPSM1 TMPO ADAP1 RIBC2 KLHDC4 ATAD3A POLQ FZR1 PPP1R16A GNG7 MPPED1 POLE R3HDM4 DNMT1 ZBTB7A NCAPH2 KCNK15 AURKB SH3BP2 PLXNB1 SAPCD2 E2F1 CEP131 NOXA1 IQCE WNT7B NPDC1 CHAF1A RFC3 IQGAP3 SSBP4 DLGAP5 NR2F6 SBF1 GTSE1 AHDC1 WDR90 DEPDC1B MAFK MAZ ARHGEF28 FAM20C PHGDH RET AKT1 KLHL22 OLFM2 KIF11 NOTCH1 NPTXR ANAPC7 INAFM1 ITGB5 RBL1 PCOLCE2 TK1 CDCA8 POC1A GREB1L MTA1 ANKRD11 WNK2 BAHCC1 GPC1 SPPL2B PPP6R2 DGKZ UNC5A ABAT NSD2 KIF14 KDM4B CACNA1H RXRA CAPN15 GINS1 PGR NACC1 LMF2 ARL4D RACGAP1 TELO2 CENPI MUC1 TMEM238 SS18L1 EEF1A2 XRCC2 ASPM REXO1 DHTKD1 FANCI CENPB BRI3BP NCS1
